Gene lists read by software from the paper's tables and supplementary files (Rummagene). Names were converted to human gene symbols, whatever the organism studied; row order is not kept.

Genes (15): ANLN, BRCA1, CCL21, CENPN, CKAP2, GPR15, HELLS, NUSAP1, P2RY14, PNOC, RFC3, SST, TPX2, TRIP13, VIP
Column: fgene-11-560186.nxml--mRNA
Caption: criteria of r < 0, which was consistent with the results in this study (**Table 2**)  The correlation of 22 miRNA-mRNA pairs in COADGPR15PNOCCCL21VIPSSTP2RY14TPX2ANLNTRIP13RFC3BRCA1CENPNCKAP2HELLSNUSAP1

Paper: PMC7644864
